Gene lists read by software from the paper's tables and supplementary files (Rummagene). Names were converted to human gene symbols, whatever the organism studied; row order is not kept.

Genes (10): ADH4, CYP2A6, CYP2C8, CYP2C9, CYP2E1, CYP8B1, HSD11B1, HSD17B13, SLC22A1, TAT
Column: or-41-03-1586.nxml--Genes; or-41-03-1586.nxml--Gene_expression
Caption: survival analysis, ADH4, CYP2C8, CYP2C9, CYP2E1, CYP8B1, HSD17B13, SLC22A1 and TAT were significant (P≤0.05; **Table III**)  Survival analysis of HCC patient prognosisADH4LowHighCYP2A6CYP2C8CYP2C9CYP2E1CYP8B1HSD11B1SLC22A1TATHSD17B13

Paper: PMC6365689
